Paper: PMC10729372
Gene lists read by software from the paper's tables and supplementary files (Rummagene). Names were converted to human gene symbols, whatever the organism studied; row order is not kept.

Column: 12974_2023_Article_2989.nxml--Antibody_name
Caption: THGFAPNLRP1NLRP2NLRP3NLRC4GAPDHCaspase-1IL1βMAP1LC3BFoxg1
Genes (8): MAP1LC3B GAPDH NLRP2 NLRP3 NLRP1 TH GFAP NLRC4
